Gene lists read by software from the paper's tables and supplementary files (Rummagene). Names were converted to human gene symbols, whatever the organism studied; row order is not kept.

Genes (16): ACVR1, SMAD3, SMAD4, MYC, FLT1, NCOR1, CCND1, BCL2L11, SERPINE1, SMAD2, BCL2, INHBA, RCAN1, ACVR2A, ANGPT2, AKT1
Column: fmed-11-1469855.nxml-Table_2-KEGG_pathway_database

Genes (6): SMAD3, SMAD4, NCOR1, ACVR2A, CCND1, SMAD2
Column: fmed-11-1469855.nxml-Table_2-Target_gene

Paper: PMC11650449
